Paper: PMC12000883
Source: Rummagene, which extracts columns of genes from supplementary tables. Genes are given as human symbols even where the study used another organism, and not in the table's order.

Column: DataSheet1.pdf-0-Gene
Genes (5): CCL2, CXCL5, MUC2, CCL5, GAPDH
